Paper: PMC5911419
Source: Rummagene, which extracts columns of genes from supplementary tables. Genes are given as human symbols even where the study used another organism, and not in the table's order.

Column: v1.xml-Table_3-Jak-Stat_Pathway
Genes (5): CISH, ID1, MYC, SOAT1, TCEAL1
